Paper: PMC8046784
Source: Rummagene, which extracts columns of genes from supplementary tables. Genes are given as human symbols even where the study used another organism, and not in the table's order.

Column: 42003_2021_1897_MOESM4_ESM.xlsx-Oncopanel_Platform-Genes
Caption: Supplementary Data 1
Genes (40): RIF1, TFE3, WRN, SMARCA4, CALR, ATM, KEAP1, GNAS, ERCC5, NTRK1, HFE, RAF1, EXO1, PTEN, PTPN14, SETBP1, PML, YAP1, DICER1, KMT2D, MRE11, RBBP8, RICTOR, MGA, SMAD4, ARID1A, GLI1, TCF7L2, CIC, KRAS, ERBB4, ZRSR2, SETD2, STK11, FANCC, APC, PHOX2B, TSC2, MCM8, MED12
